Paper: PMC7385156
Gene lists read by software from the paper's tables and supplementary files (Rummagene). Names were converted to human gene symbols, whatever the organism studied; row order is not kept.

Column: 41420_2020_Article_303.nxml--Substrates
Caption: Accumulated evidence has demonstrated that FBXO22 targets several substrates for uiquitination and degradation (Table **1**)  FBXO22 targets substrates for degradation in human diseasesKDM4AKDM4BMethylated p53p21KLF4LKB1CD147Bach1PTENSnailHDM2
Genes (7): BSG KDM4A KDM4B KLF4 PTEN STK11 TCEAL1
